Paper: PMC7814479
Gene lists read by software from the paper's tables and supplementary files (Rummagene). Names were converted to human gene symbols, whatever the organism studied; row order is not kept.

Column: ENEURO.0253-20.2020.nxml--Gene
Caption: Laboratories and a CFX96 Touch real-time PCR detection system, using primer sets listed in **Table 1**  Sequences of the qRT-PCR primersP4H-TMβ-ActinPMCA2PMCA3PMCA4Orai1Orai2Orai3STIM1STIM2SEC61ASEC61BSEC61GSERCA2ASERCA2BSERCA3SPCA1MCUMICU1MCUR1HIF1α
Genes (14): SEC61G STIM2 MCUR1 MCU ATP2C1 ATP2A3 STIM1 ATP2B3 MICU1 P4HTM SEC61A1 SEC61B ATP2B4 ATP2B2
